Paper: PMC7856817
Source: Rummagene, which extracts columns of genes from supplementary tables. Genes are given as human symbols even where the study used another organism, and not in the table's order.

Column: 12883_2021_Article_2078.nxml--Gene; 12883_2021_2078_MOESM1_ESM.docx-0-Gene
Caption: 17. The top 15 genes with the highest centrality degree are listed in Table **3**  Top 15 nodes with the highest centrality degree. Centrality degree was calculated by plug-in CentiScaPe and the clusters were screemed out by MCODE analysisTLR4MMP9MPOCAMPRETNTLR5CEACAM8CD86LCN2IL1RNPGLYRP1LTFSOCS3CTSGSTAT1
Genes (15): CEACAM8 LCN2 LTF TLR4 CAMP IL1RN CD86 STAT1 TLR5 PGLYRP1 SOCS3 RETN MMP9 CTSG MPO

Column: 12883_2021_2078_MOESM2_ESM.docx-0-Gene
Caption: We identified 153 DEGs (Supplementary Table **2**)  Additional file 2 : Table S2. Differentially expressed genes in the peripheral blood between the patients with sciatica and the healthy controls. P: P-value; FC: fold change
Genes (44): C10orf105 RETN IL1RN DEFA3 MMP9 DYSF BATF2 CEACAM1 MT1E CEACAM8 MGAM TNFSF10 PLIN5 RPGRIP1 SIRPB2 DGAT2 CA4 AIM2 OLFM4 CTSG PLIN4 TNFAIP6 LRG1 CD86 ADGRG3 FCAR LTF PGLYRP1 PRDM8 CAMP DEFA4 MPO CBS ENTPD1 SLC11A1 LCN2 FOSL2 FCGR1A GRB10 WDFY3 ERV3-1 COL9A2 NTNG2 ECE1

Column: 12883_2021_2078_MOESM2_ESM.docx-0-Gene_1
Genes (45): CEACAM4 MCEMP1 GK DOCK5 CR1 LRRK2 MMP25 ATG2A NCF1 FKBP9 KCNJ15 PARP9 CLEC18B NT5C2 NAIP STAT1 MXD3 FFAR2 PDLIM7 LIMK2 SLC45A4 TLR5 SOCS3 CYP27A1 IL1R2 NABP1 S1PR3 DENND3 TMEM88 MT1B XPO6 LPCAT2 DISC1 ASPRV1 TMEM121B DGLUCY OTX1 TLR4 HSPA6 SMN1 CCNJL AP5B1 SCARF1 APOBEC3B WWP2

Column: 12883_2021_2078_MOESM2_ESM.docx-0-Gene_2
Genes (48): TRANK1 FCGBP USP53 OSM FRMD3 ASPH NLRP3 DHRSX KLRB1 KLRC1 RNF24 TET2 MCTP2 JCHAIN MYBPC3 PHC2 TLN1 PLXDC1 KLRC3 PADI2 NCR3 KLRC4 MXD1 AFF1 CIMAP1B LRRN3 MSH2 KRT86 ADCY4 CLIC3 CEACAM3 SCO2 NADK IKZF2 RRAS2 ARL11 KLRF1 LPAR2 LEPROTL1 ADAMTS10 CXCR1 AKR1C3 PTPRS B3GNT8 MAFB FGD4 CD160 LTBR
